Gene lists read by software from the paper's tables and supplementary files (Rummagene). Names were converted to human gene symbols, whatever the organism studied; row order is not kept.

Genes (6): ID1, RPS18, RPS20, RPS16, RPS17, RPS19
Column: NOP2-13-e71019-s001.pdf-44-Unnamed_0

Genes (7): RPS20, RPS16, RPS18, RPS15, RPS21, RPS17, RPS19
Column: NOP2-13-e71019-s001.pdf-83-Study_ID

Paper: PMC13815785
